Paper: PMC6474158
Source: Rummagene, which extracts columns of genes from supplementary tables. Genes are given as human symbols even where the study used another organism, and not in the table's order.

Column: Table_1.docx-0-marker
Caption: NJ USA. For a list of used antibodies and conjugates please refer to the **Supplementary Table 1**  Click here for additional data file
Genes (9): IL7R, CD4, SELL, PTPRC, SPN, NCR1, KLRG1, CD44, CD27

Column: Table_1.docx-2-marker; Table_1.docx-3-humanized_mouse_panel_1
Caption: NJ USA. For a list of used antibodies and conjugates please refer to the **Supplementary Table 1**  Click here for additional data file
Genes (13): CD4, CD19, CD28, PECAM1, B3GAT1, NCAM1, CD27, PTPRC, CD8A, CCR7, SELL, CD14, IL7R
